Gene lists read by software from the paper's tables and supplementary files (Rummagene). Names were converted to human gene symbols, whatever the organism studied; row order is not kept.

Genes (2305): AAR2, AASDHPPT, AASS, ABCA2, ABCA8, ABCC1, ABCC5, ABHD14A, ABHD17B, ABHD3, ABLIM3, ABTB2, ACAN, ACAT2, ACLY, ACSL4, ACTB, ACTG1, ACYP1, ADAM23, ADAM33, ADAMTS14, ADAMTS20, ADAMTS4, ADAMTSL3, ADCK2, ADCY3, ADCY8, ADD3, ADGRE2, ADGRG1, ADH5, ADI1, ADIPOR2, AEBP2, AFAP1L2, AFF4, AFG2A, AFMID, AGBL4, AGFG1, AGK, AGMO, AGPAT4, AGPAT5, AGPS, AGTPBP1, AIMP1, AJAP1, AKAP8L, AKNAD1, ALDH18A1, ALDH1L2, ALDH2, ALDOA, ALDOC, ALKBH7, AMD1, AMER2, AMMECR1, AMOTL2, AMPD3, AMPH, ANAPC11, ANAPC5, ANGPTL2, ANKFN1, ANKRD13A, ANKRD36, ANKRD36C, ANKRD44, ANKRD55, ANKUB1, ANLN, ANP32A, ANP32B, ANTKMT, ANXA5, AP1S1, AP2A2, AP2M1, APCDD1, APEX1, APLP1, APLP2, APOD, APOE, APOLD1, APPL2, ARF1, ARF4, ARF5, ARHGAP1, ARHGAP11B, ARHGAP24, ARHGAP33, ARHGAP35, ARHGAP5, ARHGDIA, ARHGEF2, ARHGEF26, ARHGEF7, ARID1A, ARID3B, ARID4B, ARL13B, ARL16, ARL2, ARL2BP, ARL4A, ARL6IP1, ARL6IP5, ARL6IP6, ARL8A, ARPC3, ARPC5, ARPP19, ARV1, ASAH1, ASCL1, ASPA, ASPN, ATAD2, ATAD5, ATE1, ATG2B, ATOX1, ATP1A1, ATP1A2, ATP1B1, ATP1B2, ATP5F1A, ATP5F1B, ATP5F1C, ATP5F1D, ATP5F1E, ATP5IF1, ATP5MC1, ATP5MC2, ATP5MC3, ATP5ME, ATP5MF, ATP5MG, ATP5MK, ATP5PB, ATP5PD, ATP5PF, ATP5PO, ATP6AP1, ATP6AP2, ATP6V0A2, ATP6V0B, ATP6V0E1, ATP6V0E2, ATP6V1D, ATP6V1E1, ATP6V1F, ATP6V1G1, ATP7A, ATR, ATRAID, ATRN, ATXN7L3B, AURKAIP1, B2M, B3GNT7, B4GAT1, BACE1, BACH1, BAMBI, BARD1, BASP1, BAX, BAZ1A, BAZ1B, BCAN, BCAP31, BCAR1, BCAT2, BCL2, BCL2L14, BEST1, BEST3, BEX1, BEX2, BEX3, BEX4, BEX5, BHLHE41, BICC1, BICD2, BIN1, BLOC1S1, BMAL2, BMP1, BMP8A, BMPER, BORCS5, BPNT2, BRCA1, BRCA2, BRD10, BRF1, BRIP1, BRK1, BSG, BTF3, BTG1, BTG3, BZW1, C1QBP, C1QL1, C1QL2, CA8, CABIN1, CABLES1, CABP1, CABYR, CACNA1B, CACNA1E, CACNB2, CACNG5, CACYBP, CADM4, CADPS, CADPS2, CALM1, CALM2, CALM3, CALR, CAMK2N1, CAMK2N2, CAMKMT, CAMLG, CANX, CAP1, CAPRIN1, CARHSP1, CARMIL1, CARNS1, CARS1, CASP2, CASP3, CASP8AP2, CAST, CAT, CATSPERG, CATSPERT, CAV3, CBR1, CBX1, CBX3, CCDC138, CCDC14, CCDC144A, CCDC148, CCDC15, CCDC18, CCDC39, CCDC47, CCDC61, CCDC85B, CCND1, CCND2, CCNE2, CCNI, CCP110, CCSER2, CCT2, CCT3, CCT4, CCT5, CCT6A, CCT7, CCT8, CD22, CD59, CD63, CD81, CD82, CD9, CDC37, CDC40, CDC42, CDC45, CDC50A, CDC7, CDCA7L, CDH18, CDH19, CDH3, CDK18, CDK19, CDK5RAP2, CDK8, CDKN1B, CDKN1C, CDV3, CEMIP2, CEND1, CENPC, CENPH, CENPI, CENPK, CENPM, CENPO, CENPP, CENPQ, CENPV, CEP104, CEP112, CEP128, CEP135, CEP152, CEP162, CEP192, CEP295, CEP57, CEP63, CEP78, CEP97, CERCAM, CFAP20, CFAP97, CFL1, CFL2, CFTR, CGGBP1, CHADL, CHAF1A, CHAMP1, CHCHD10, CHCHD2, CHD4, CHEK1, CHGB, CHMP1B, CHMP2A, CHN2, CHST15, CHST3, CHSY3, CHTF18, CIAO2B, CILK1, CIP2A, CIRBP, CKAP4, CKB, CLDN10, CLDN11, CLDND1, CLIC4, CLINT1, CLIP3, CLMN, CLN8, CLSPN, CLSTN1, CLTA, CLTB, CLU, CMC2, CMSS1, CMTM3, CMTM5, CNBP, CNDP1, CNN3, CNOT10, CNP, CNPY2, CNTLN, CNTN2, CNTNAP4, CNTRL, COA3, COL16A1, COL18A1, COL27A1, COL4A3, COL4A4, COL4A5, COL9A2, COL9A3, COMMD4, COMT, COP1, COPE, COPRS, COPS2, COPS6, COPS9, COQ4, CORO1C, COX10, COX16, COX4I1, COX5A, COX5B, COX6A1, COX6B1, COX6C, COX7A2, COX7B, COX7C, COX8A, COXFA4, CPAP, CPE, CPEB1, CPEB2, CPM, CPNE2, CPNE3, CRACD, CRB1, CREB3L2, CRLF3, CRYAB, CRYL1, CSNK2B, CSPG5, CSRP1, CST3, CSTB, CTBP2, CTDSPL2, CTNNA3, CTNNAL1, CTPS1, CTSC, CTSD, CTSF, CTSL, CUEDC2, CUTA, CUX2, CWC15, CXADR, CXXC5, CYC1, CYCS, CYFIP2, CYLD, CYP7B1, CYTH1, DAAM2, DACH2, DAD1, DAPL1, DBF4, DBI, DCAF7, DCT, DCTN2, DCTN3, DCXR, DDB2, DDOST, DDR1, DDRGK1, DDT, DDX11, DDX18, DDX24, DDX3X, DDX46, DEF8, DEGS1, DEK, DENND1B, DENND4A, DENND6A, DEPTOR, DERA, DGCR2, DGKB, DGKH, DHCR24, DHCR7, DHRS7, DHX36, DHX9, DIAPH1, DIAPH3, DIMT1, DIO2, DIXDC1, DLG1, DLL3, DMAC1, DNA2, DNAH10, DNAH14, DNAJA1, DNAJA2, DNAJB1, DNAJB11, DNAJB2, DNAJC3, DNAJC6, DNAJC8, DNAJC9, DNM2, DNMT1, DNPH1, DOCK5, DOCK6, DONSON, DPF1, DPM2, DPM3, DPP7, DPY19L2, DPYD, DPYSL2, DRAP1, DSCC1, DSN1, DSTN, DSTYK, DTL, DTNBP1, DUOX1, DUSP22, DUT, DYNC1I2, DYNLL1, DYNLL2, DYNLRB1, DYNLT1, E2F1, E2F3, ECH1, ECHS1, ECI1, ECM2, ECT2, EDEM2, EDF1, EEF1A1, EEF1A2, EEF1B2, EEF2, EEIG1, EFCAB14, EFR3B, EHD1, EHD3, EID1, EIF1, EIF1AX, EIF1B, EIF2S2, EIF3G, EIF3J, EIF3K, EIF4A1, EIF4A2, EIF4E, EIF4G2, EIF5, EIF5A, ELAPOR2, ELF1, ELFN2, ELL2, ELMO2, ELOB, ELOVL1, ELOVL7, EMC10, EMC3, EMC4, EMC6, EMC7, EMP2, ENC1, ENDOG, ENHO, ENO1, ENOSF1, ENPP2, ENPP6, ENY2, EPB41, EPB41L1, EPB41L2, EPB41L3, EPHA5, EPHB1, EPHB2, EPM2AIP1, EPS15, EPS8, ERBB3, ERGIC2, ERH, ERI2, ERICH1, ERLEC1, ERMN, ERP29, ESR2, ETFB, EWSR1, EXO1, EXOC2, EXOC6, EXOSC10, EXOSC8, EYA2, EYS, EZH2, FA2H, FAAH, FABP5, FABP7, FAHD2B, FAIM2, FAM107B, FAM110C, FAM111A, FAM111B, FAM124A, FAM13C, FAM178B, FAM181B, FAM184A, FAM222A, FAM227B, FAM32A, FAM53B, FAM89A, FANCA, FANCB, FANCC, FANCD2, FANCI, FANCL, FANCM, FAR1, FAR2, FARSB, FAT3, FAU, FBLN7, FBN1, FBXO21, FBXO32, FCHO1, FDFT1, FDPS, FEZ1, FEZ2, FGD3, FGF1, FGFR2, FHIP1A, FIBIN, FIBP, FIGN, FIGNL1, FILIP1L, FIS1, FKBP2, FKBP3, FKBP4, FKBP5, FKBP8, FLACC1, FLT3, FMN1, FNIP1, FNIP2, FNTA, FOLH1, FREM2, FREM3, FRG1, FRMD4B, FRMD5, FRMD6, FRYL, FSCN1, FSD1L, FTCDNL1, FTH1, FTL, FUT9, FXYD6, G3BP2, GABARAPL2, GABBR2, GADD45GIP1, GAL3ST1, GALNT1, GALNT15, GALNT3, GALNTL6, GAPDH, GAPVD1, GART, GAS6, GAS7, GDI1, GEN1, GFPT2, GGCT, GGH, GHITM, GHR, GINS1, GINS2, GINS3, GIPC1, GLDN, GLIPR2, GLIS3, GLMN, GLRA2, GLRX5, GLTP, GLUL, GLYATL2, GMNN, GMPS, GNAI1, GNAI2, GNAO1, GNAS, GNB1, GNB4, GNG2, GNG3, GNG4, GNL2, GOLGA4, GOLGA7, GOLIM4, GPATCH11, GPATCH2, GPC1, GPC3, GPC5, GPC6, GPD1, GPD2, GPNMB, GPR137C, GPR17, GPR180, GPR37, GPR37L1, GPR62, GPT2, GPX1, GPX4, GRAMD1C, GRHPR, GRIA1, GRIN2A, GRINA, GRIP1, GRK4, GRM3, GRM8, GSE1, GSN, GSTCD, GSTK1, GSTM3, GSTO1, GSTP1, GTF2H1, GTF3C6, GUK1, GYPB, H1-10, H1-4, H2AC6, H2AZ1, H2AZ2, H3-3B, H4C3, HABP4, HACD3, HACL1, HACL2, HAS2, HAT1, HAUS1, HAUS6, HAUS8, HAX1, HBEGF, HCAR1, HDAC2, HDAC9, HDHD2, HEATR3, HELLS, HELZ, HEPN1, HES6, HEY1, HHIP, HIGD2A, HINT1, HIPK2, HLA-A, HLA-B, HLA-C, HLCS, HMG20B, HMGB1, HMGCR, HMGCS1, HMGN1, HMGN2, HMGXB4, HNRNPA0, HNRNPAB, HNRNPDL, HNRNPF, HNRNPK, HNRNPU, HOOK3, HPRT1, HPS3, HPS5, HS3ST3B1, HS3ST4, HS3ST5, HSBP1, HSP90AA1, HSP90AB1, HSP90B1, HSPA12A, HSPA4, HSPA5, HSPA8, HSPB1, HSPD1, HSPE1, HSPH1, HTRA1, HUS1, HYAL1, IARS1, ICOSLG, IDH3G, IDI1, IFI27L2, IFI44, IFI6, IFIT1, IFNGR1, IFNGR2, IFT25, IGDCC3, IGF2BP2, IGSF11, IGSF9B, IK, IKBKB, IKZF2, IL17RB, ILDR2, ILF2, ILKAP, IMMP2L, IMMT, IMP3, INF2, INPP4B, INPPL1, INSIG1, INSYN2A, INTS13, IPO5, IPO9, IQCB1, IQCJ-SCHIP1, IQGAP1, IQSEC1, IRAK4, IRS1, ISCU, ISG15, ISOC2, ITGA8, ITGB1, ITGB3BP, ITM2A, ITM2B, ITM2C, ITPR1, JARID2, JAZF1, JCAD, JTB, JUN, JUND, KANK2, KCNF1, KCNH1, KCNJ16, KCNJ3, KCNMB4, KCNN2, KCNQ1, KCNQ5, KCNS3, KCNT2, KCTD16, KCTD2, KDELR1, KDM4C, KDM6B, KHDC1, KHDRBS2, KIAA0232, KIAA0930, KIAA1328, KIAA1549, KIAA1755, KIF13B, KIF15, KIF1A, KIF20B, KIF21A, KIF21B, KIF22, KIF24, KIF6, KIRREL3, KLF13, KLHL1, KLHL22, KLHL29, KLHL35, KLHL5, KNTC1, KPNB1, KRCC1, KRT10, KY, L2HGDH, L3MBTL1, LACTB, LAGE3, LAMA2, LAMB1, LAMP1, LAMP2, LAMTOR1, LAMTOR2, LAMTOR4, LAMTOR5, LAPTM4A, LAPTM4B, LARP6, LARS1, LCLAT1, LCORL, LDB3, LDHB, LDLR, LEPROT, LGALS3BP, LGI3, LGR4, LIG1, LIMA1, LIMCH1, LIMD1, LIMS2, LIN52, LIN54, LIN9, LINGO1, LIPA, LMNB1, LMO4, LMTK1, LNX1, LPAR1, LPL, LRCH3, LRFN2, LRFN5, LRIG2, LRP6, LRPAP1, LRR1, LRRC1, LRRN3, LRRTM1, LRRTM2, LSM3, LSM4, LSM7, LSS, LTN1, LY6H, LYPD6, MACO1, MACROH2A1, MAG, MAGED2, MAGEF1, MAGEH1, MAGI3, MAK, MAL, MAN1A2, MAN1C1, MAN2A1, MAN2A2, MANF, MAP1A, MAP1B, MAP1LC3B, MAP4K4, MAP6, MAP6D1, MAP7, MAP7D1, MAPRE2, MARCHF3, MARCHF8, MARCKS, MARCKSL1, MASTL, MAT2A, MAX, MB21D2, MBP, MCM10, MCM2, MCM3, MCM4, MCM5, MCM6, MCM7, MCM8, MDFI, MDH1, MDH2, MEIS1, MEIS2, MELK, MESD, METAP2, METRN, METTL26, MEX3B, MFF, MFSD12, MGME1, MGMT, MGST1, MGST3, MICAL1, MICAL3, MICU1, MID1, MIDN, MINK1, MIPOL1, MIS18BP1, MLEC, MLF2, MLLT11, MLXIP, MMAB, MMS19, MMS22L, MND1, MNS1, MOB3B, MOBP, MOG, MORF4L1, MPC2, MPG, MPP7, MPZL1, MRE11, MRFAP1, MROH9, MRPL16, MRPL18, MRPL20, MRPL22, MRPL27, MRPL40, MRPL41, MRPL43, MRPL44, MRPL51, MRPL52, MRPL57, MRPS21, MRPS26, MRPS34, MSH2, MSH6, MSMO1, MT1E, MT1M, MT1X, MT2A, MT3, MTBP, MTCH1, MTCL1, MTCL2, MTF2, MTHFD1, MTHFD1L, MTMR2, MTPN, MVB12B, MVK, MXRA7, MYBL1, MYCL, MYDGF, MYL12B, MYL6, MYL6B, MYO16, MYO1D, MYO1E, MYO9A, MYO9B, MYRF, MYRIP, MZT2B, NAA25, NAA38, NAALAD2, NACA, NAP1L1, NAP1L3, NAP1L4, NAP1L5, NAPEPLD, NARS1, NASP, NAV3, NAXE, NCALD, NCAPD3, NCAPG2, NCKAP1, NCOA7, NDC1, NDN, NDRG2, NDRG3, NDRG4, NDUFA1, NDUFA11, NDUFA12, NDUFA2, NDUFA3, NDUFA5, NDUFA6, NDUFA8, NDUFAB1, NDUFAF2, NDUFAF3, NDUFAF6, NDUFB1, NDUFB10, NDUFB11, NDUFB2, NDUFB3, NDUFB4, NDUFB5, NDUFB6, NDUFB7, NDUFB9, NDUFC1, NDUFC2, NDUFS2, NDUFS3, NDUFS5, NDUFS6, NDUFS7, NDUFS8, NDUFV1, NECAB1, NECTIN3, NEDD8, NELL1, NEMP1, NENF, NEO1, NEU4, NFASC, NFATC2IP, NFE2L1, NFE2L2, NFIX, NFKBIA, NHLRC3, NHP2, NHSL2, NID2, NKAIN2, NKAIN4, NKD1, NKX2-2, NKX6-2, NLGN2, NLRP1, NME1, NME3, NOL4L, NOL7, NOMO1, NOMO3, NOP10, NOP14, NOP56, NOP58, NPAS1, NPAT, NPDC1, NPHP3, NPM1, NREP, NRIP1, NSA2, NSD2, NSUN6, NT5C3A, NUAK1, NUCKS1, NUCLEOLIN, NUDC, NUFIP2, NUMA1, NUP107, NUP155, NUP205, NUP210, NUP85, OAZ1, OGN, OGT, OIP5, OLFM1, OLIG1, OLIG2, OMD, OMG, OPALIN, ORC3, ORC6, ORMDL1, OSBP2, OSBPL1A, OSBPL3, OSBPL9, OST4, OTUD7B, OXCT1, P2RX7, P2RY14, P3H2, P4HB, PA2G4, PABPC1, PABPC4, PACC1, PACS2, PADI2, PAK1IP1, PALM2AKAP2, PALS1, PAN3, PAPSS1, PAPSS2, PAQR4, PARD3B, PARD6G, PARK7, PARP1, PARP2, PARP4, PARP8, PARPBP, PAXBP1, PBX3, PCBP1, PCDH11X, PCDH11Y, PCDH17, PCDHGC3, PCLO, PCMT1, PCNA, PCNT, PCSK1N, PCYOX1, PDAP1, PDCD5, PDCD6, PDCD6IP, PDE1A, PDE1C, PDE2A, PDE3A, PDE3B, PDE5A, PDGFA, PDHB, PDIA3, PDIA4, PDIA6, PDK2, PDS5B, PDSS1, PDXDC1, PDZRN3, PEA15, PEBP1, PEG10, PELI1, PELI2, PFDN1, PFDN2, PFDN5, PFDN6, PFN1, PFN2, PGK1, PGLS, PGM3, PGP, PGRMC1, PHB1, PHC2, PHF19, PHGDH, PHLDA1, PHLDB1, PHPT1, PHTF1, PHTF2, PHYHIPL, PI4K2B, PIEZO2, PIGC, PIGM, PIGX, PIK3C2B, PIK3R3, PIM3, PIN1, PITHD1, PJA2, PKM, PKP4, PLA2G6, PLAAT1, PLAAT3, PLAT, PLCE1, PLCG2, PLCL2, PLCXD1, PLD1, PLEKHA1, PLEKHA6, PLEKHG1, PLEKHG3, PLLP, PLP1, PLPP1, PLPP2, PLSCR1, PLXNB1, PMEPA1, PMP2, PMP22, PNKD, PNMA1, PNN, PNPLA8, PNRC1, PODXL2, POLA1, POLA2, POLB, POLD3, POLE, POLE2, POLN, POLQ, POLR2F, POLR2I, POLR2J, POLR2K, POLR2L, POLR3H, POMP, PON2, POP7, POU3F2, PPA1, PPARGC1A, PPDPF, PPFIBP1, PPFIBP2, PPHLN1, PPIA, PPIB, PPIF, PPM1B, PPM1D, PPM1E, PPM1G, PPM1L, PPP1R12B, PPP1R14A, PPP1R14B, PPP1R16B, PPP1R1C, PPP2CA, PPP2CB, PPP2R1B, PPP2R3B, PPP5C, PPT1, PRAG1, PRDM5, PRDX1, PRDX2, PRDX5, PRDX6, PRELID1, PREPL, PRICKLE1, PRIM1, PRIM2, PRIMA1, PRIMPOL, PRKAR1B, PRKCSH, PRKCZ, PRKDC, PRKG2, PRMT1, PRNP, PRPF6, PRRC2C, PRSS48, PRTFDC1, PSAP, PSEN1, PSG8, PSIP1, PSMA4, PSMA7, PSMB1, PSMB3, PSMB4, PSMB5, PSMB6, PSMC3, PSMC4, PSMC5, PSMD2, PSMD4, PSMD7, PSMD8, PSME1, PSMG4, PTGDS, PTGES3, PTGR1, PTMA, PTMS, PTN, PTOV1, PTPN1, PTPN11, PTPN13, PTPN2, PTPRO, PTPRS, PTPRT, PTTG1IP, PUF60, PXDN, PYURF, QDPR, RAB11A, RAB11B, RAB14, RAB2A, RAB33A, RAB5C, RAB7A, RAB8A, RABAC1, RABEP2, RAC1, RACK1, RAD18, RAD23A, RAD51AP1, RAD51B, RAD51C, RAD54B, RALGDS, RALY, RAMP1, RAN, RANBP1, RANBP17, RANGAP1, RAP1GDS1, RAP2A, RAPGEF1, RAPGEF2, RAPGEF5, RAPH1, RARRES2, RASD1, RASGEF1B, RASGEF1C, RASGRF1, RASGRF2, RASGRP3, RB1, RBBP4, RBBP8, RBM22, RBM27, RBM42, RBM8A, RBMS3, RBP1, RBPJ, RBX1, RCL1, RCN1, RDH11, RDX, REC8, RECQL, REEP1, REEP3, REEP5, RELL1, RELT, RER1, RERG, RETREG1, RFC1, RFC2, RFC3, RFC4, RFC5, RFFL, RFWD3, RFX2, RFX4, RGCC, RGL1, RGMB, RGR, RGS16, RGS22, RHBDL3, RHCG, RHEB, RHOA, RHOB, RHOBTB1, RHOC, RICTOR, RIF1, RINL, RIOK3, RMI1, RNASEH2A, RNASEH2B, RNASEH2C, RND2, RNF122, RNF13, RNF144A, RNF168, RNF181, RNF187, RNF2, RNF216, RNF220, RNF7, RNH1, RNMT, ROBO2, ROMO1, RPA1, RPAIN, RPL10, RPL10A, RPL11, RPL12, RPL13, RPL13A, RPL14, RPL15, RPL18, RPL18A, RPL19, RPL21, RPL22, RPL23, RPL23A, RPL24, RPL26, RPL27, RPL27A, RPL28, RPL29, RPL3, RPL30, RPL32, RPL34, RPL35, RPL35A, RPL36, RPL36AL, RPL37, RPL37A, RPL38, RPL4, RPL5, RPL6, RPL7, RPL7A, RPL8, RPL9, RPLP0, RPLP1, RPLP2, RPRM, RPS11, RPS12, RPS13, RPS14, RPS15, RPS15A, RPS16, RPS18, RPS19, RPS19BP1, RPS2, RPS20, RPS21, RPS23, RPS24, RPS25, RPS26, RPS27, RPS27A, RPS27L, RPS28, RPS29, RPS3, RPS3A, RPS4X, RPS5, RPS6, RPS7, RPS8, RPS9, RPSA, RPSA2, RRAGA, RRAS2, RRBP1, RRM1, RSL24D1, RSRC1, RSRC2, RSRP1, RSU1, RTF1, RTKN, RTKN2, RTL8C, RTN4, RTTN, RXYLT1, RYBP, RYR1, RYR2, S100A1, S100A16, S100A6, S100B, S100PBP, SACK1D, SAE1, SAMD12, SAMD4B, SAMHD1, SANBR, SAP18, SAP30, SARAF, SART1, SAT1, SAT2, SATB2, SBDS, SC5D, SCAMP2, SCAND1, SCARB1, SCARB2, SCD, SCG2, SCG3, SCG5, SCLT1, SCN9A, SCOC, SCRG1, SCUBE1, SCUBE2, SDC3, SDF2L1, SDK1, SEC11C, SEC14L1, SEC14L5, SEC31B, SEC61B, SEC61G, SEC62, SECISBP2L, SEL1L, SELENOK, SELENOM, SELENOP, SELENOS, SELENOT, SELENOW, SEMA3B, SEMA3D, SEMA3E, SEMA4C, SEMA4D, SEMA5B, SEMA6D, SEPTIN10, SEPTIN4, SEPTIN5, SEPTIN7, SERBP1, SERF2, SERINC1, SERINC5, SERPINE2, SERPINI1, SET, SEZ6L2, SF1, SF3B2, SF3B3, SF3B5, SF3B6, SFI1, SFRP1, SGCB, SGCE, SGCZ, SGK2, SGO2, SGTA, SH2B3, SH3BGRL3, SH3BP4, SH3GL3, SH3PXD2A, SH3RF3, SH3TC2, SHD, SHISA4, SHISA6, SHKBP1, SHMT1, SHROOM4, SHTN1, SIM2, SIMC1, SIPA1L2, SIRT2, SKA2, SKIL, SKP1, SLBP, SLC12A2, SLC13A3, SLC16A10, SLC1A1, SLC20A1, SLC22A15, SLC22A17, SLC22A23, SLC24A2, SLC25A11, SLC25A13, SLC25A21, SLC25A3, SLC25A4, SLC25A5, SLC25A6, SLC27A4, SLC2A13, SLC31A2, SLC35D4, SLC39A7, SLC3A2, SLC44A1, SLC44A5, SLC45A3, SLC48A1, SLC4A10, SLC4A4, SLC5A11, SLC7A14, SLC8A2, SLCO1A2, SLCO3A1, SLF1, SLIRP, SLIT2, SLITRK2, SLX4IP, SMAD2, SMARCA4, SMARCA5, SMARCD1, SMC1A, SMC2, SMC3, SMC4, SMC5, SMC6, SMURF1, SNRNP27, SNRPB, SNRPB2, SNRPD1, SNRPD2, SNRPD3, SNU13, SNX1, SNX17, SNX18, SNX3, SNX30, SOD1, SON, SORD, SOX10, SOX2, SOX4, SOX8, SPARC, SPARCL1, SPATA13, SPATS2, SPCS1, SPCS2, SPCS3, SPDYE2, SPDYE3, SPECC1, SPHKAP, SPINT2, SPNS2, SPOCK2, SPON1, SPPL3, SPRY2, SPSB1, SPSB4, SPTBN1, SPTLC2, SQLE, SQSTM1, SRGAP1, SRI, SRM, SRP14, SRP9, SRPRB, SRSF11, SRSF3, SRSF7, SRSF9, SSB, SSNA1, SSPN, SSR2, SSR3, SSR4, ST13, ST18, ST3GAL3, ST6GALNAC3, STAG3, STAMBP, STARD9, STAT1, STAT2, STAT6, STIL, STK10, STK17A, STK3, STK38L, STMN1, STMN3, STMN4, STRADB, STRAP, STRIP2, STRN, STUB1, STX4, STXBP3, STXBP5, SUB1, SUFU, SUMF1, SUMF2, SUMO2, SUN2, SUPT16H, SUSD4, SUSD6, SUZ12, SV2A, SVIL, SYAP1, SYF2, SYN3, SYNC, SYNDIG1, SYNE2, SYNGR2, SYNJ2, SYT1, SYT11, TADA2A, TAF3, TAF4B, TAF7, TALDO1, TANGO2, TBC1D1, TBC1D8, TBCB, TBL1X, TBPL1, TCEA2, TCEAL2, TCEAL3, TCEAL4, TCEAL5, TCEAL6, TCEAL7, TCEAL8, TCEAL9, TCF19, TCF20, TCF7L1, TCF7L2, TCP11L2, TDG, TECPR2, TECR, TENM1, TENM2, TENM4, TERF2IP, TESK2, TF, TFDP1, TFEB, TGDS, TGFB1, TGFBR1, TGFBR2, TGOLN2, THBS2, THRA, THY1, THYN1, TIGAR, TIMELESS, TIMM13, TIMM50, TIMM8B, TIMP1, TIMP2, TIMP3, TIMP4, TJAP1, TKT, TLE5, TLN1, TM7SF2, TM7SF3, TM9SF3, TMA7, TMBIM6, TMC6, TMCC3, TMCO1, TMED10, TMED2, TMED3, TMED4, TMED9, TMEFF2, TMEM100, TMEM106C, TMEM116, TMEM121, TMEM123, TMEM125, TMEM132A, TMEM135, TMEM144, TMEM147, TMEM14C, TMEM151A, TMEM160, TMEM163, TMEM165, TMEM167A, TMEM168, TMEM176B, TMEM179B, TMEM184B, TMEM205, TMEM208, TMEM235, TMEM258, TMEM50A, TMEM59, TMEM59L, TMEM63A, TMEM87A, TMEM97, TMEM98, TMEM9B, TMOD1, TMPO, TMPRSS5, TMT1A, TMTC1, TMTC2, TMTC4, TNFAIP6, TNFRSF21, TNS1, TNS2, TNS3, TOM1L1, TOMM20, TOMM7, TOP1, TOP3A, TOPBP1, TP53RK, TP53TG5, TPCN2, TPGS2, TPI1, TPP2, TPPP, TPRN, TPST1, TPT1, TRA2B, TRAF3, TRAF3IP2, TRAFD1, TRAK2, TRAPPC10, TREH, TRHDE, TRIM13, TRIM16, TRIM45, TRIP12, TRIT1, TRMT9B, TRPM3, TRUB2, TSC22D2, TSC22D3, TSC22D4, TSHZ2, TSLIG3A, TSPAN15, TSPAN3, TSPAN5, TSPAN7, TTC39C, TTC6, TTC9B, TTF1, TTF2, TTLL11, TTLL5, TTLL7, TTLL9, TTPA, TTYH1, TTYH2, TUBA1A, TUBA1B, TUBB, TUBB2A, TUBB2B, TUBB4A, TUBB4B, TUBGCP3, TUBGCP5, TUFM, TXN2, TXNDC11, TXNIP, TXNRD1, TYMS, U2AF2, UBA52, UBB, UBC, UBE2D3, UBE2E1, UBE2G1, UBE2M, UBL5, UBTD1, UBTF, UBXN1, UCHL1, UCK1, UCK2, UFC1, UFL1, UGDH, UGT8, UHRF1, ULK4, UQCR10, UQCRB, UQCRC1, UQCRFS1, UQCRH, UQCRQ, URI1, URM1, USP1, USP11, USP22, USP25, USP37, USP39, USP49, UTRN, VAMP2, VAPB, VASH1, VAT1, VAV3, VBP1, VCP, VDAC1, VDAC2, VDAC3, VEGFB, VPS28, VPS35, VPS37B, VRK1, VRK2, VSTM2B, VWA1, WASF1, WBP1L, WBP2, WDHD1, WDR45, WDR62, WDR76, WDR83OS, WEE1, WIPF1, WLS, WNT5A, WRN, XK, XPNPEP1, XPO1, XRCC2, XRCC3, XRCC6, XRN2, XYLB, YBX1, YIF1A, YIPF3, YIPF6, YPEL2, YPEL3, YWHAB, YWHAE, YWHAZ, ZBTB1, ZBTB16, ZBTB24, ZBTB43, ZC3H15, ZCCHC10, ZCCHC17, ZDHHC15, ZDHHC2, ZDHHC3, ZDHHC9, ZFAND5, ZFAND6, ZFP36L2, ZFTRAF1, ZGRF1, ZKSCAN1, ZMYM5, ZNF100, ZNF107, ZNF146, ZNF213, ZNF22, ZNF257, ZNF3, ZNF365, ZNF367, ZNF385B, ZNF385D, ZNF397, ZNF428, ZNF43, ZNF431, ZNF469, ZNF488, ZNF516, ZNF519, ZNF536, ZNF565, ZNF577, ZNF608, ZNF611, ZNF649, ZNF66, ZNF678, ZNF680, ZNF681, ZNF682, ZNF700, ZNF714, ZNF718, ZNF724, ZNF726, ZNF730, ZNF736, ZNF738, ZNF800, ZNF827, ZNF83, ZNF85, ZNF850, ZNF90, ZNHIT1, ZNRF1, ZNRF2, ZRANB3, ZWILCH
Column: media-3.xlsx-OPC-gene_short_name
Caption: other studies, thereby uniformly annotating all datasets to the 82 cell types (Figure 1D; **Table S3**)

Paper: PMC10274680 (part 3 of 3)
